Paper: PMC3306517
Gene lists read by software from the paper's tables and supplementary files (Rummagene). Names were converted to human gene symbols, whatever the organism studied; row order is not kept.

Column: v1.xml-Table_3-Gene_Concept
Genes (19): APC, ATM, BIRC5, BRAF, BRCA1, CDH1, CTLA4, DDR1, ERBB2, ERBB3, ERBB4, FGFR4, MEN1, PTK6, RB1, STK11, TP53, TSSC4, WNT3
